Source: Rummagene, which extracts columns of genes from supplementary tables. Genes are given as human symbols even where the study used another organism, and not in the table's order.

Genes (170): RB1, SCLT1, NCOA5, THSD7B, ETV3, H1-0, EEF2, RPL17, MSH5, KRT16, HRNR, VAT1, KRT10, COL1A1, KLRK1, RPS3A, ATP5F1A, PPIA, RPL15, ZMYM6, CPT2, SRSF3, ADGRL2, MYBBP1A, HSP90AA1, MIF, ZNF148, RRBP1, RPS27A, RPL36A-HNRNPH2, RAG2, KIF11, LRP8, RPL12, RTCB, TXLNA, MYH14, RPS25, RPS24, H2AC14, USP1, MRE11, H1-2, FAU, TRPA1, SLIRP, CHD9, JUP, H1-10, ATG16L1, YME1L1, HAUS5, RPL8, RPS6, RPS16, MYH9, SEMA3F, RPL13, KRT17, TTLL3, FANCE, KRT14, MYH10, YWHAZ, H2BC15, CAND2, RPL10A, ACTBL2, HNRNPU, KRT83, ATP5MC1, ABL2, ZG16B, RPL5, KRT9, SNAP47, ADAMTS17, KRT33A, DSG1, AZGP1, CCDC158, PKM, STX11, H4C11, PIP, UTY, KRT33B, ZNF552, LRRC15, TRMT13, CCDC88A, SIRT2, RPL26, FBN3, RPL4, RDH13, HIPK1, CBLN4, KRT1, PCLO, TAF1B, H1-4, GDF11, HLA-B, RPS3, RPL27A, RPL34, PKP1, TTN, ATN1, ARG1, LCN1, RPS11, GLDC, IREB2, RPL31, KRT5, RPS18, ADAMTS9, AVPR1A, USF2, DCD, RIMS2, PLEC, GAPDH, TTBK1, NOL4L, KRT6B, LYZ, HYOU1, NAT10, KRT76, PTCHD3, LAIR1, KRT31, RPL21, EEF1A1, HSPA8, PRR32, RACK1, VEPH1, NELL2, LTB, DSP, KRT2, S100A7, KIF26B, INTS2, ABLIM2, SLC25A5, PLA2G4F, HNRNPC, ZNF536, EPB41, RPS5, RPS2, IL1RAP, LRRC58, BIN2, RPL7A, MTSS1, CSF2RB, KRT13, RPL6, ALB, PARP1, TXN, SPATA7, RPS8, HSPA1A
Column: 41419_2024_6425_MOESM1_ESM.xlsx-Sheet1-GeneName
Caption: supplementary file

Paper: PMC10786907
